Paper: PMC4406662
Gene lists read by software from the paper's tables and supplementary files (Rummagene). Names were converted to human gene symbols, whatever the organism studied; row order is not kept.

Column: acel0014-0334-sd5.xlsx-selector__CR_AL-ILMN_GENE; acel0014-0334-sd5.xlsx-selector__CR_AL-TargetID
Caption: of 446 and downregulation of 327 genes in SAMP8 compared with SAMR1 (P8CR-R1CR). See **Table S1**
Genes (17): ABCB7 ARFGAP2 ATG10 BOLA1 GNPTG KIN LAMC1 NAPRT OVCA2 PIGP PPP1CC R3HDM2 SELENOM SLTM SMAD3 TCEA2 WDR1

Column: acel0014-0334-sd5.xlsx-selector__P8AL_R1AL-ILMN_GENE; acel0014-0334-sd5.xlsx-selector__P8AL_R1AL-TargetID
Caption: of 446 and downregulation of 327 genes in SAMP8 compared with SAMR1 (P8CR-R1CR). See **Table S1**
Genes (610): AACS ABAT ABHD12 ACSL4 ACTG2 ACTN4 ACVR2B ADAM15 ADAM23 ADAT2 ADCY2 ADCY9 ADGRA1 ADGRE1 ADORA1 ADRB1 ADSS1 AKT3 ALDOC AMPH ANAPC5 ANXA2 AOX1 APOBEC1 APOC1 ARHGEF4 ARID1A ARL2BP ARMC3 ARMCX1 ASPHD2 ATG2B ATP13A1 ATP13A4 ATP5MC3 ATP5MF ATP6AP2 ATP6V0A2 ATP9A ATXN1 B2M B3GAT1 BAG6 BCKDHB BCL2L13 BDH2 BEX2 BFAR BLOC1S3 BMAL1 BMP6 BMPR1A BRD2 BZW2 C1QA C1QB C1QC C4A CABLES1 CACHD1 CALCA CALR3 CAPG CASK CAV1 CCDC92 CCL3 CCL4 CCN5 CCNB1 CCND1 CCT4 CD109 CD14 CD53 CD63 CD68 CD72 CD84 CD93 CDC37L1 CDCA3 CDK4 CDK5RAP3 CDKN1A CDKN2A CDKN2B CDT1 CELF1 CENPQ CENPV CETN3 CKLF CLEC4D CLIC4 CNN2 CNOT4 COBLL1 COL6A3 COL7A1 COLEC12 COMMD3 CORO1A COX5A COX5B CREB3 CRKL CRLF1 CRTAP CRTC3 CRYAB CRYM CSF2RA CSRP1 CSTB CTBP2 CTF1 CTSC CTSH CTSS CTSZ CXCL12 CXCL14 CYB5R3 CYBA CYTH3 CYTIP DAB2IP DAG1 DAGLB DBI DBN1 DBNDD2 DBP DCAF12 DCTN3 DCTN4 DCXR DDIT4 DDIT4L DEDD2 DGUOK DMWD DNAJC5 DNTTIP1 DPYSL3 DRG1 DTNA DUSP1 DUSP6 DYRK1A EEF1A1 EEF1B2 EEF1D EEF1G EGLN1 EGLN3 EIF2AK2 EIF3F EIF3I EIF4A1 EIF4EBP1 EIF4EBP2 EIF5 ELOA EMB EPHA4 EPS15 ETS2 ETV5 EVI2A EXOC2 F8A1 FBLN1 FBXO21 FBXO6 FCER1G FCGR2B FECH FGD1 FGD4 FGFBP3 FHL2 FJX1 FKBP14 FKBP5 FLOT1 FOXO1 FRMD6 FXYD5 GABPA GALNT16 GALT GAPVD1 GAS6 GCLC GCNT1 GDI2 GDPD2 GDPD5 GGCX GHR GLB1 GLDC GLUL GNA11 GNA12 GNAO1 GNAS GNAZ GPD2 GPNMB GPR65 GRIA3 GSC GSTM2 GULP1 H2AJ H2BC21 H3C4 H4C6 H4C8 H4C9 HACD4 HADH HAVCR2 HEATR5A HERPUD1 HERPUD2 HES6 HEY1 HHEX HINT2 HIRIP3 HK3 HM13 HMGN1 HNRNPC HNRNPLL HPGD HS2ST1 HSD17B8 HSPA5 HSPB1 IDE IGDCC4 IGF1R IGFBP4 IKBKG IL10RB IL17RC IL4R INMT INPP5D INSIG2 IRAK3 IRF2BP1 IRF5 IRF9 IRGM ITCH ITGB2 ITM2A ITPRID2 JAG1 JAK1 JAK2 JAM2 KANK4 KCNA6 KCNK1 KCNK2 KCTD6 KEAP1 KHDRBS3 KIF3A KIFAP3 KIRREL3 KLF13 KLF7 KLHL6 KLHL9 KMT2C KMT5B KRABD3 KRAS LAMC2 LAPTM5 LASP1 LAT2 LCN2 LCP1 LCP2 LGALS3 LHX2 LILRB4 LIMA1 LITAF LIX1 LMCD1 LPCAT1 LPL LPXN LRP6 LTBP1 LTBP3 M6PR MAMDC2 MAN2B1 MAP4K3 MAP4K4 MAPK10 MCM4 MCM6 MED16 MEST METRN METTL16 MFAP3 MFAP4 MGAT3 MGMT MIA3 MIER3 MINPP1 MMP12 MOB1A MRO MSX1 MTA1 MTAP MTMR10 MXRA8 MYH10 MYH14 MYO18A MYO1F MYO1G NACC2 NARS1 NAV1 NCF4 NCKAP1L NCOA4 NCOR1 NDST1 NDUFA13 NEDD4 NEO1 NET1 NEU1 NFKBIZ NGDN NHLRC1 NID1 NKX2-1 NPR2 NPY NR1D2 NRARP NTN4 NUB1 NUSAP1 OBSL1 OPA3 P2RY6 PARD6G PARP1 PAWR PCDH10 PCGF3 PCMTD2 PDCD4 PDGFA PDGFRB PELI1 PEX7 PF4 PFDN2 PFKL PFKM PGPEP1 PHACTR1 PHF21B PHLPP1 PIGX PJA2 PLA2G7 PLD4 PLEKHA1 PLEKHA2 PLEKHG2 PLIN4 PLK1 PLK2 PLOD2 PLPBP PLPP3 PNO1 POLE4 POLR2E POLR2G POLR3GL PON3 PPIA PPP1R1A PPP3CA PPP4R1 PPP4R3B PRDX1 PRDX5 PRICKLE1 PRKCA PRKD3 PRKX PROKR1 PRPSAP1 PSEN1 PSIP1 PSMA2 PTEN PTGS1 PTK2 PTOV1 PTPRC PTPRD PTPRF PURB RAB12 RAB6A RAB8B RABGAP1L RABGGTB RALA RALBP1 RALGPS2 RANBP3 RARRES2 RASA1 RASSF3 RASSF4 RBBP7 RBM4B RDH14 RDH5 RECK REV3L RGS1 RGS10 RGS3 RIDA RNF11 RNF215 RNF4 RNH1 RP9 RPIA RPL18A RPL23 RPL27A RPL32 RPL35 RPL37 RPL41 RPS10 RPS14 RPS15 RPS21 RPS29 RPS3 RPUSD4 RSPH1 RTN4 RYBP SALL1 SAMD5 SAMHD1 SAMSN1 SATB1 SBK1 SCRN1 SEL1L SEMA3B SEMA5A SEMA5B SESN3 SEZ6 SF3B5 SFRP1 SFT2D2 SH3BP2 SIGMAR1 SIPA1L2 SKI SLAIN1 SLC11A1 SLC12A2 SLC17A5 SLC25A18 SLC25A28 SLC25A5 SLC4A4 SLC6A9 SLCO2B1 SMARCA1 SMARCA4 SMARCC2 SMN1 SMO SMOX SNRNP70 SOCS6 SOD3 SOS2 SOX21 SOX8 SPP1 SPSB1 SQLE SRD5A3 SRGN SRP9 SRSF7 SSBP3 ST8SIA4 STAG1 STARD3NL STEAP4 SUCLG1 SULF2 SVOP SWAP70 TAF13 TAL1 TBC1D1 TBXAS1 TCF12 TEF TERF2IP TESK1 TFIP11 TFRC TGFBI TGFBR1 TGM2 THRSP TIMP4 TLE1 TLR7 TMBIM4 TMCC1 TMEM100 TMEM106B TMEM109 TMEM132A TMEM184C TNS1 TOB1 TOX3 TPR TPX2 TRAF4 TREM2 TRUB2 TSC22D1 TSHZ3 TTBK1 TTC27 TTC28 TTC7A TTC7B TTC8 TTR TXNL4A TYROBP UAP1 UAP1L1 UBA1 UBA3 UBE2G1 UBE2O UCP2 UGGT2 UGT1A10 UNC5B USP20 USP39 USP7 VANGL2 VAV1 VCAM1 VCP VGLL4 VPS41 WDR45B WIPI1 WWC2 ZBTB12 ZBTB39 ZCCHC17 ZDHHC14 ZER1 ZFAND6 ZFP30 ZFPM2 ZHX1 ZMYM3 ZMYND11 ZMYND8 ZNF292

Column: acel0014-0334-sd5.xlsx-selector__P8CR_P8AL-ILMN_GENE; acel0014-0334-sd5.xlsx-selector__P8CR_P8AL-TargetID
Caption: of 446 and downregulation of 327 genes in SAMP8 compared with SAMR1 (P8CR-R1CR). See **Table S1**
Genes (244): ABCB7 ABCC5 ACLY ACTN4 ADAM12 ADAM17 ADAT2 AHCTF1 AKT3 APOBEC1 APOC1 AQR ARFGAP2 ARL16 ATG10 ATP13A1 ATP5MC3 ATP5MF ATP6V0A1 AXL B2M BAG6 BCL2L13 BCOR BDH2 BEX2 BOLA1 BTAF1 CALR3 CASK CETN3 CIRBP CKLF CLASP1 CNOT4 COMMD3 CRLF1 CTBS CTSF CUL4B DBI DCXR DHRS7 DMAC2L DMWD DNAJC5 DYNC1LI1 EEF1B2 EEF1D EGLN1 EIF2AK2 EIF4EBP1 ELAVL1 ELOB ENTPD4 ERGIC2 FAIM FBXO21 FBXO6 FECH FGD1 FRMD6 GAPVD1 GCAT GCNT2 GDPD3 GNA12 GNAS GNPTG GSTM2 GSTP1 H2AZ2 H4C11 H4C12 HINT2 HM13 HMGN3 HNRNPDL HSBP1 HSPD1 ID2 IER3 IL17RC IMP4 INSIG2 IRGQ ITGA3 JAK2 JAM2 KCNA6 KEAP1 KIFAP3 KIN LAMC1 LAMC2 LARGE1 LASP1 LIMA1 LRRC8D LRRK2 LTBP1 LTBP3 LTC4S LZIC MAP3K1 MAPK10 METTL16 MFAP4 MIA3 MIER3 MOB1A MPV17 MRPL14 MRPL35 MRPL43 MRPL54 MTA1 MTMR10 MTMR12 MTPAP MYBBP1A MYG1 MYO1F NAPRT NAV1 NCOA4 NDUFA13 NEDD4 NGDN NPRL2 NPY OLIG2 PDCD4 PDGFRL PFDN2 PFKM PHF13 PIGP PIGX PIK3CB PLCB3 PLEK PLOD2 PLPP1 PLPP3 POLR1D POLR2D POLR2E PPIA PPIL1 PPM1G PPP1CC PPP4R1 PRDX1 PRDX5 PROKR1 PRR13 PSMA7 PSMC2 PTK2 PTPRF PTS PYGO1 R3HDM2 RANBP3 RAP2C RASSF4 RBM33 RDH14 REV3L RIDA RIOK3 RNF4 RPL18A RPL32 RPL37 RPS14 RPS15 RPS21 RPS3 RRAS RTN4 RXYLT1 RYBP SAMD5 SAR1B SCRN1 SDSL SELENOM SENP2 SGMS1 SIGMAR1 SKI SLC12A2 SLC17A5 SLC9A6 SLTM SMAD3 SMARCA4 SMCHD1 SMO SMOX SOX8 SQSTM1 SRD5A3 SSBP2 STARD3NL STEAP4 STRADB SYF2 SYNJ2BP TBC1D1 TCEA2 TCF12 TESK1 THRSP TLE1 TM2D3 TMBIM4 TMEM132A TMOD3 TOB1 TRAPPC3 TRIM26 TSC22D1 TTC28 TTC7B UBA1 UBE2O UBIAD1 UCP2 UFC1 UGGT2 UPF3A UROD USP7 VCAM1 VCP WASHC3 WDR1 XPO6 XPOT ZFAND6 ZMYND11

Column: acel0014-0334-sd5.xlsx-summary-ILMN_GENE; acel0014-0334-sd5.xlsx-summary-TargetID
Caption: of 446 and downregulation of 327 genes in SAMP8 compared with SAMR1 (P8CR-R1CR). See **Table S1**
Genes (820): AACS ABAT ABCB7 ABCC5 ABHD12 ACLY ACSL4 ACTG2 ACTN4 ACVR2B ADAM12 ADAM15 ADAM17 ADAM23 ADAT2 ADCY2 ADCY9 ADGRA1 ADGRE1 ADORA1 ADRB1 ADSS1 AHCTF1 AKT3 ALDOC AMPH ANAPC5 ANXA2 AOX1 APOBEC1 APOC1 AQR ARAP3 ARFGAP2 ARFRP1 ARHGAP45 ARHGEF4 ARID1A ARL16 ARL2BP ARL6IP5 ARMC3 ARMCX1 ASPHD2 ATG10 ATG2B ATP13A1 ATP13A4 ATP5MC3 ATP5MF ATP6AP2 ATP6V0A1 ATP6V0A2 ATP9A ATRNL1 ATXN1 AXL B2M B3GAT1 BCKDHB BCL2L13 BCOR BDH2 BEX2 BFAR BLOC1S3 BMAL1 BMP6 BMPR1A BOLA1 BRD2 BRD4 BRF1 BRF2 BTAF1 BTK BZW2 C1QA C1QB C1QC C4A CABLES1 CACHD1 CALCA CALR3 CAPG CAV1 CCDC92 CCL3 CCL4 CCN5 CCNB1 CCND1 CCT4 CD109 CD14 CD53 CD63 CD68 CD72 CD84 CD93 CDC37L1 CDCA3 CDK19 CDK4 CDK5RAP3 CDKN1A CDKN2A CDKN2B CDT1 CELF1 CENPQ CENPV CEP63 CETN3 CIRBP CKLF CLASP1 CLEC4D CLIC4 CLIP4 CNN2 CNOT4 COBLL1 COG7 COL6A3 COL7A1 COLEC12 COPS4 COPZ2 CORO1A COX5A COX5B CREB3 CRKL CRLF1 CRTAP CRTC3 CRYAB CRYM CRYZ CSF1R CSF2RA CSRP1 CSTB CTBP2 CTBS CTF1 CTSC CTSF CTSH CTSS CTSZ CUL4B CWF19L2 CXCL12 CXCL14 CYB5R3 CYBA CYTH3 CYTIP DAB2IP DAG1 DAGLB DBI DBN1 DBNDD2 DBP DCAF12 DCTN3 DCTN4 DCXR DDIT4 DDIT4L DEDD2 DGUOK DHRS7 DIO2 DMAC2L DMWD DNAJC5 DNTTIP1 DPEP2 DPYSL3 DPYSL5 DRG1 DTNA DUS4L DUSP1 DUSP6 DYNC1LI1 DYRK1A ECHDC2 EEF1A1 EEF1B2 EEF1G EFNB2 EGFR EGLN1 EGLN3 EIF2AK2 EIF3F EIF3I EIF4A1 EIF4EBP1 EIF4EBP2 EIF5 ELAVL1 ELK3 ELOA ELOB EMB ENTPD4 EPC1 EPHA4 EPN2 EPS15 ERGIC2 ERLIN2 ETS2 ETV5 EVI2A EXOC2 F8A1 FAIM FBLN1 FBXL20 FBXO21 FBXO6 FCER1G FCGR2B FECH FGD1 FGD4 FGFBP3 FHL2 FJX1 FKBP14 FKBP5 FLOT1 FOXO1 FRMD6 FXYD5 FZD6 FZD7 GABPA GALC GALNT16 GALT GAS6 GCAT GCLC GCNT1 GCNT2 GDI2 GDPD2 GDPD3 GDPD5 GGCX GHR GLB1 GLDC GLUL GNA11 GNA12 GNAO1 GNAS GNAZ GNPAT GNPTG GPC1 GPD2 GPNMB GPR65 GRIA3 GSC GSTM2 GSTP1 GULP1 GUSB H2AJ H2AZ2 H2BC21 H3C4 H4C11 H4C12 H4C6 H4C8 H4C9 HACD4 HADH HAL HAVCR2 HDAC5 HEATR5A HERPUD1 HERPUD2 HES6 HEXIM1 HEY1 HHEX HINT2 HIRIP3 HK3 HLX HM13 HMGN1 HMGN3 HNRNPC HNRNPDL HNRNPLL HPGD HPS3 HS2ST1 HSBP1 HSD17B8 HSD3B7 HSP90B1 HSPA5 HSPB1 HSPD1 ID2 IDE IER3 IGDCC4 IGF1R IGFBP4 IKBKG IL10RB IL3RA IL4R IMP4 INMT INPP1 INPP5D INSIG2 IRAG2 IRAK3 IRF2BP1 IRF3 IRF5 IRF8 IRF9 IRGM IRGQ ISY1 ITCH ITGA11 ITGA3 ITGB2 ITM2A ITPRID2 JAG1 JAK1 JAK2 JAM2 JAZF1 KANK4 KCNA6 KCNK1 KCNK13 KCNK2 KCTD15 KCTD6 KEAP1 KHDRBS3 KIF3A KIFAP3 KIN KIRREL3 KLF13 KLF7 KLHDC9 KLHL6 KLHL9 KMT2C KMT5B KRABD3 KRAS LAMC1 LAPTM5 LARGE1 LASP1 LAT2 LBR LCN2 LCP1 LCP2 LGALS3 LGALS8 LHX2 LILRB4 LIMA1 LITAF LIX1 LMCD1 LPCAT1 LPL LPXN LRP6 LRRC8D LRRK2 LTBP1 LTBP3 LTC4S LZIC M6PR MAMDC2 MAN1C1 MAN2B1 MAP3K1 MAP4K3 MAP4K4 MAPKAP1 MBD3 MCM4 MCM6 MED16 MED30 MERTK MEST METRN MFAP3 MFAP4 MGAT3 MGMT MIER3 MINPP1 MKX MMP12 MOB1A MPV17 MPZL2 MRO MRPL14 MRPL35 MRPL43 MRPL54 MSX1 MTA1 MTAP MTMR10 MTMR12 MTPAP MTRF1L MXD4 MXRA8 MYBBP1A MYG1 MYH10 MYH14 MYO18A MYO1F MYO1G MYO7A NACC2 NAGK NAPRT NARS1 NAV1 NCF4 NCKAP1L NCOA4 NCOR1 NDFIP2 NDST1 NDUFA13 NEDD4 NEO1 NET1 NEU1 NFKBIZ NGDN NHLRC1 NID1 NIPSNAP3A NKX2-1 NNAT NOP53 NPR2 NPRL2 NPY NR1D2 NRARP NRROS NSDHL NTN4 NUB1 NUDT19 NUSAP1 OBSL1 OLIG2 OPA3 OVCA2 P2RY6 PARD6G PARP1 PAWR PCDH10 PCGF3 PCMTD2 PDCD5 PDE6D PDGFA PDGFRB PDGFRL PELI1 PEX7 PF4 PFDN2 PFKFB2 PFKL PFKM PGPEP1 PHACTR1 PHF13 PHF21B PHLDA3 PHLPP1 PIAS4 PIGP PIK3CB PIP4K2A PJA2 PKD2 PKP4 PLA2G7 PLCB3 PLD4 PLEK PLEKHA1 PLEKHA2 PLEKHG2 PLIN4 PLK1 PLK2 PLP1 PLPBP PLPP1 PLPP3 PLXDC1 PNO1 POLE4 POLR1D POLR2D POLR2E POLR2G POLR3GL PON3 PPIA PPIL1 PPM1G PPP1CC PPP1R1A PPP3CA PPP4R1 PPP4R3B PRDX5 PRICKLE1 PRKCA PRKD3 PRKX PRPSAP1 PRR13 PSEN1 PSIP1 PSMA2 PSMA7 PSMC2 PSMC4 PTEN PTGR3 PTGS1 PTK2 PTOV1 PTPN11 PTPN6 PTPRC PTPRD PTPRF PTS PURB PYGO1 R3HDM2 RAB12 RAB5C RAB6A RAB8B RABGAP1L RABGGTB RALA RALBP1 RALGPS2 RANBP3 RAP2C RARRES2 RASA1 RASGRP4 RASSF3 RASSF4 RBBP7 RBM33 RBM4B RDH14 RDH5 RECK RGS1 RGS10 RGS3 RGS9 RIDA RIOK3 RNF11 RNF215 RNH1 RP9 RPIA RPL18A RPL23 RPL27A RPL32 RPL35 RPL37 RPL41 RPL7L1 RPS10 RPS14 RPS15 RPS21 RPS29 RPS3 RPUSD4 RRAS RRAS2 RRP12 RSPH1 RTN4 RXYLT1 RYBP SALL1 SAMD5 SAMHD1 SAMSN1 SAR1B SATB1 SBK1 SCRN1 SDSL SEC14L2 SEL1L SELENOM SEMA3B SEMA5A SEMA5B SENP2 SESN3 SEZ6 SF3B5 SFRP1 SFT2D2 SFXN3 SGMS1 SH3BP2 SHROOM3 SIGMAR1 SIPA1L2 SLAIN1 SLC11A1 SLC25A18 SLC25A28 SLC25A5 SLC35F3 SLC4A4 SLC6A8 SLC6A9 SLC9A6 SLCO2B1 SLTM SMAD3 SMARCA1 SMARCC2 SMCHD1 SMN1 SMO SMOX SNRNP70 SNX14 SOCS6 SOD3 SOS2 SOX21 SOX8 SPOP SPP1 SPSB1 SQLE SQSTM1 SRD5A3 SRGN SRM SRP9 SRSF7 SSBP2 SSBP3 ST8SIA4 STAG1 STARD3NL STBD1 STEAP4 STK17B STRADB SUCLG1 SULF2 SVOP SWAP70 SYF2 SYNJ2BP TAF13 TAL1 TBXAS1 TCEA2 TCF12 TEF TERF2IP TESK1 TFIP11 TFRC TGFB1I1 TGFBI TGFBR1 TGM2 THRSP TIMP4 TLE1 TLR7 TM2D3 TMCC1 TMEM100 TMEM106A TMEM106B TMEM109 TMEM121 TMEM132A TMEM184C TMOD3 TNS1 TOB1 TOX3 TPCN2 TPI1 TPR TPST2 TPX2 TRAF4 TRAPPC3 TRAPPC6B TREM2 TRIM25 TRIM26 TRUB2 TSC22D1 TSHZ3 TTBK1 TTC27 TTC28 TTC7A TTC7B TTC8 TTR TXNL4A TYROBP UAP1 UAP1L1 UBA1 UBA3 UBE2G1 UBE2O UBIAD1 UCP2 UFC1 UGGT2 UGT1A10 UNC5B UPF3A UROD USF1 USP2 USP20 USP39 USP7 VANGL2 VAV1 VCAM1 VCP VGLL4 VPS41 WASHC3 WDR1 WDR45 WDR45B WIPI1 WWC2 XDH XPO6 XPOT ZBTB12 ZBTB39 ZC3HAV1 ZCCHC17 ZDHHC14 ZER1 ZFAND6 ZFP30 ZFPM2 ZHX1 ZMYM3 ZMYND11 ZMYND8 ZNF292
